Paper: PMC12452467
Gene lists read by software from the paper's tables and supplementary files (Rummagene). Names were converted to human gene symbols, whatever the organism studied; row order is not kept.

Column: KVIR_A_2561831_SM3158.docx-0-Name
Genes (18): HMGCS1 CSF3R TLR8 LGR4 GPR171 GPR18 TLR7 SDS CEMIP LPL CYP51A1 F3 CSF3 RSAD2 HBEGF LIF EPCAM PLA2G2D
